Paper: PMC9157678
Gene lists read by software from the paper's tables and supplementary files (Rummagene). Names were converted to human gene symbols, whatever the organism studied; row order is not kept.

Column: uhac070.nxml--Unnamed_0
Caption: (1.35 Mbp) that could not be detected only with the SSRs used (Figure 2, **Table 1**)  Heterozygous and homozygous IL collections selected with the 18 k SNP chip. Numbers of lines, fragments identified and genome coverageLinkage groupG1G2G3G4G5G6G7G8Total
Genes (6): BAG6 C6orf47 CLIC1 GPANK1 MSH5 PRB3
